Gene lists read by software from the paper's tables and supplementary files (Rummagene). Names were converted to human gene symbols, whatever the organism studied; row order is not kept.

Genes (16): BABAM2, FOXO1, FSHB, GREB1, KANK1, MED12, PDLIM5, PITPNM2, PTPRR, RAP2C, SLC38A2, SULT1B1, TERT, TNRC6B, WNT2, WT1
Column: 41467_2022_Article_33222.nxml--Gene_s_of_interest
Caption: Overview of lead SNPs with significant associations at 29 independent loci in UL GWAS meta-analysisWNT4, CDC42BABAM2GREB1TERCLNX1, PDGFRASULT1B1PDLIM5TERTZNF346, UIMC1GRM4, HMGA1SYNE1, ESR1WNT2ANKRD15OBFC1, SLKZEB1, ARHGAP12RIC8A, BET1LFSHBWT1PDHX, CD44C11orf65, KDELC2SLC38A2PTPRRPITPNM2FOXO1SHBG, TP53MCM8, TRMT6TNRC6BRAP2CMED12

Paper: PMC9492759
